Paper: PMC9975694
Gene lists read by software from the paper's tables and supplementary files (Rummagene). Names were converted to human gene symbols, whatever the organism studied; row order is not kept.

Column: mmc1.docx-7-Codons_1
Caption: Supplementary data 1
Genes (16): AGA, CAT, CGA, GAA, GCA, GCG, GGCT, GLS, GLYAT, GUCY2C, MPG, SERPINA1, TAT, TGM2, TSHZ1, UGT8

Column: mmc1.docx-8-Codons_1; mmc1.docx-9-Codons_1; mmc1.docx-10-Codons_1
Caption: Supplementary data 1
Genes (17): AGA, CAT, CGA, GAA, GCA, GCG, GGCT, GGT1, GLS, GLYAT, GUCY2C, MPG, SERPINA1, TAT, TGM2, TSHZ1, UGT8

Column: mmc1.docx-11-Codons_1
Caption: Supplementary data 1
Genes (17): AGA, ATM, CAT, CGA, GAA, GCA, GCG, GGCT, GLS, GLYAT, GUCY2C, MPG, SERPINA1, TAT, TGM2, TSHZ1, UGT8
